Paper: PMC9966421
Source: Rummagene, which extracts columns of genes from supplementary tables. Genes are given as human symbols even where the study used another organism, and not in the table's order.

Column: ijms-24-03786.nxml--MMP_Nr
Caption: A summary of the role of MMPs in COPD is shown in **Table 2**  Role of MMPs and TIMPs in COPDMMP-1MMP-8MMP-13B. Stromalysins in COPDMMP-3MMP-10C. Matrilysins in COPDMMP-7D. Gelatinases in COPDMMP-2MMP-9E. Membrane-type MMPs in COPDMMP-14F. Other MMPs in COPDMMP-12MMP-28TIMPS in COPDTIMP-1TIMP-2TIMP-3TIMP-4
Genes (18): MMP9, MMP28, MMP2, MMP14, MMP16, MMP24, MMP7, MMP12, MMP10, MMP26, MMP20, MMP8, MMP17, MMP27, MMP23B, MMP15, MMP3, MMP13

Column: ijms-24-03786.nxml--A_Collagenases_in_COPD
Genes (13): MMP13, TIMP3, MMP3, MMP28, MMP10, TIMP4, MMP14, MMP8, MMP9, MMP12, MMP2, TIMP1, MMP7
